Gene lists read by software from the paper's tables and supplementary files (Rummagene). Names were converted to human gene symbols, whatever the organism studied; row order is not kept.

Genes (7): FAF1, FHIT, MICU3, OPA3, OXTR, SPATA13, WDR7
Column: v1.xml-Table_1-Gene

Genes (58): AGTR1, ALPK2, ARHGEF28, CCBE1, CDH13, CDH4, CDKAL1, CEP85L, CLSTN2, CLVS1, CREB5, CSMD2, CTNNA2, DMD, EGFLAM, EMX2, EPHA7, ESRRG, EVL, FAF1, FBXO21, FGF9, GALNT2, GPC6, GRIA1, GRIA4, GRID1, GRIN2A, HTR1B, IGSF21, IMMP2L, KCNA3, KCNT2, LRFN5, MACROD2, MBOAT1, MPHOSPH6, NKAIN2, NMUR2, NSMCE3, OXTR, PELI1, PTPRD, RAB11FIP4, RANBP3L, SEMA5A, SEMA6A, SMARCA2, SORCS2, SOX5, TRAF3, TSHZ2, UQCRFS1, VGLL4, WDR7, ZNF285, ZNF385B, ZNF532
Column: v1.xml-Table_3-Gene

Paper: PMC3241912
